Source: Rummagene, which extracts columns of genes from supplementary tables. Genes are given as human symbols even where the study used another organism, and not in the table's order.

Genes (6): CLCN5 CYP27B1 FGF23 PHEX SLC34A3 VDR
Column: luac022.nxml--Gene
Caption: poor bone mineralization immediately raised suspicion for rickets, of which there are several varieties (**Table 1**)  Differential diagnosis of hypophosphatemic rickets—PHEXFGF23DMP1/ENPP1SLC34A3CYP27B1VDRCLCN5

Paper: PMC10578408
